Paper: PMC11264787
Source: Rummagene, which extracts columns of genes from supplementary tables. Genes are given as human symbols even where the study used another organism, and not in the table's order.

Column: 12967_2024_5407_MOESM1_ESM.xlsx-S10-Unnamed_1
Genes (529): ABHD13, ACAP2, ACBD3, ACTL6A, ADAM10, AGFG1, AGMAT, AGPS, AHCYL1, AIMP1, AP3M1, APPL1, APRT, AQR, ARFIP1, ARHGAP5, ARL5A, ARL5B, ARL8B, ARMC1, ARPP19, ATF6, ATF7IP2, ATL3, ATP5F1B, ATP6V1C1, ATRX, ATXN3, ATXN7L3B, AZIN1, B3GALNT2, B4GALT4, BAK1, BAZ1A, BCAT1, BECN1, BKGD, BLOC1S5, BMI1, BMPR1A, BNIP3, BOD1L1, BROX, BRWD1, BTG1, C15orf61, C17orf75, C1GALT1, C21orf91, C4orf33, C5orf24, CAB39, CAMSAP2, CANX, CAPRIN1, CARNMT1, CBR1, CCSER2, CCT3, CD96, CDC73, CDK6, CENPF, CERT1, CFL2, CGGBP1, CHCHD2, CHIC1, CISD1, CLOCK, CMAS, CMPK1, CMTR2, CNBP, CNKSR2, CNOT6L, CNOT7, CNPY4, COPS2, COQ5, COX6B1, CPA3, CPD, CPED1, CPOX, CREBRF, CREG1, CRK, CRNKL1, CSDE1, CSNK1G3, CTNNB1, CUTC, CYBRD1, CYCS, CYLD, CYRIB, CYTIP, DBR1, DCK, DCUN1D1, DCUN1D4, DDHD1, DERL1, DESI2, DGKH, DHX15, DHX40, DLG1, DMXL1, DNA2, DNAJA2, DNAJB14, DNAJC3, DPH3, DPY30, DR1, DYNC2H1, EEF1AKMT2, EIF2A, EIF3J, EIF4B, EIF5A2, ELOC, ELOVL6, EMB, EMC7, ENY2, EOGT, EPC1, EPM2AIP1, ETFA, EXOC5, FADD, FAM199X, FAM204A, FAM91A1, FANCF, FBXO11, FBXO28, FBXO3, FBXO33, FBXO45, FEM1B, FGD4, FHIP2A, FSD1L, FXR1, FZD3, G3BP1, GABPB1, GHITM, GLCE, GLIPR2, GLS, GMCL1, GMFB, GNA13, GNPDA2, GOLPH3, GOLT1B, GOPC, GPBP1, GPCPD1, GPD1L, GPR174, GPRASP1, GSKIP, GSPT2, GTF2A1, GTPBP8, GXYLT1, H2BC11, H3-3B, HACD3, HDX, HECA, HECTD2, HIF1A, HIPK3, HLA-DPA1, HLTF, HNRNPC, HNRNPF, HS2ST1, HSPA4, HSPH1, HYCC2, ICMT, IDE, IFIT2, IFT57, IKZF2, IPO5, IPO7, ITGA4, ITGB1, ITK, ITM2B, ITSN2, JAK2, JAKMIP2, JMY, KBTBD3, KBTBD6, KCMF1, KCTD9, KDM7A, KDSR, KIF14, KIN, KLHL15, KMT5B, KRIT1, LAGE3, LAMP2, LAPTM4A, LCOR, LDHA, LEPR, LEPROTL1, LRATD2, LRRC40, LSM11, LSM8, MAGOHB, MAK16, MAP3K1, MASTL, MBD2, MBLAC2, MCL1, MCTS1, MED21, MED7, METAP2, MFN1, MFSD8, MGAT2, MIER1, MIER3, MINDY2, MINDY3, MKLN1, MLLT3, MMUT, MORC3, MOSMO, MPZL2, MRFAP1, MRPL11, MRPL19, MRPL35, MRPS18B, MRPS25, MRS2, MSANTD4, MTDH, MTF2, MTMR6, MTRF1, MTRR, MYL12A, MYSM1, MZT1, NAA15, NAA20, NABP1, NAT1, NCK1, NCKAP1, NDUFS1, NIN, NIP7, NKAP, NR3C1, NT5C3A, NUFIP2, NUP37, NXT2, ORC2, ORMDL2, OSTC, PAIP2B, PAPOLA, PAPOLG, PAQR3, PARD6B, PARP8, PCDH9, PCGF5, PCM1, PCMTD1, PDCD4, PDE3B, PDE4D, PDS5A, PDZD8, PEX12, PHC3, PHF3, PHIP, PHTF2, PICALM, PIGK, PIK3CA, PIK3R1, PMPCB, PNN, PNRC2, POLE3, POLE4, POLR1B, POLR1C, PPCS, PPIA, PPM1A, PPM1B, PPP1CB, PPP2CA, PRCP, PRKAB2, PRKAR1A, PRMT9, PROK2, PRPF40A, PRPS1, PSMA5, PTBP3, PTEN, PTP4A2, PURB, RAB11A, RAB11FIP2, RAB14, RAB18, RAB21, RAB27A, RAB2A, RAB39B, RAB3GAP2, RAD21, RAD23B, RANBP2, RAP1A, RAP2A, RAP2B, RAP2C, RASA1, RBBP5, RBBP6, RBM41, RBM7, RBMXL1, RBPJ, RCBTB2, RCN2, REEP3, RETREG1, RFESD, RHOA, RHOBTB3, RIT1, RNF103, RNF138, RNF20, RO60, RP2, RPL15, RPS24, RRN3, RRP15, RSF1, RTKN2, S1PR1, SAV1, SCAI, SCOC, SDHC, SDHD, SEC22A, SEC22C, SEC24A, SEC63, SENP5, SEPTIN2, SERBP1, SF3A3, SGCB, SKAP2, SLC12A2, SLC25A36, SLC26A2, SLC36A4, SLC38A1, SLC38A2, SLC39A8, SLC5A3, SLC7A11, SMAP1, SMARCE1, SMIM15, SMIM19, SMNDC1, SMU1, SMURF2, SNAPC3, SNTB2, SNX16, SNX2, SOAT1, SOS2, SPCS2, SPOPL, SPTSSA, SREK1, SREK1IP1, SRSF7, SS18, SSBP2, STAG2, STARD4, STAT4, STIM2, STK26, SUB1, SUCLA2, SUPT16H, SUZ12, SYNCRIP, SYNGR2, TAOK1, TASOR, TAX1BP1, TBC1D15, TBL1XR1, TC2N, TCEA1, TDG, TENT4B, TFRC, TGFBR1, THUMPD3, TIMM8B, TIPARP, TLK2, TMEM106B, TMEM123, TMEM167B, TMEM192, TMEM64, TNFSF13B, TNKS2, TNPO1, TOMM70, TPD52, TPI1, TPR, TRAF6, TRAPPC2L, TRAPPC8, TRIAP1, TRIM13, TRIM32, TRMT10A, TSPYL1, TTC14, TWF1, U2SURP, UBE2D3, UBR3, UBTD2, UBXN4, UGCG, UQCRC1, USP14, USP15, USP25, USP44, VDAC1, VEZT, VHL, VIM, VIRMA, VKORC1L1, VPS36, VPS45, VPS4B, WDR19, WTAP, XBP1, XIAP, XPO1, XRCC5, YAF2, YIPF5, YWHAQ, YWHAZ, ZBTB10, ZBTB33, ZBTB37, ZBTB44, ZC3H12C, ZDHHC21, ZFP82, ZFYVE16, ZHX1, ZKSCAN4, ZMAT3, ZMYM5, ZNF148, ZNF189, ZNF207, ZNF211, ZNF22, ZNF267, ZNF281, ZNF292, ZNF3, ZNF326, ZNF394, ZNF451, ZNF507, ZNF600, ZNF664, ZNF780A, ZNF780B, ZNF805, ZWILCH

Column: 12967_2024_5407_MOESM1_ESM.xlsx-S10-Unnamed_10
Genes (159): ACAP2, ACP1, ACSL4, AGK, AHSA1, ANP32E, AP1AR, ARL8B, ATG12, ATP5MK, ATXN7L3B, C15orf61, C3orf38, C4orf46, CAB39, CBX3, CCSER2, CD226, CD3G, CDCA7L, CDK6, CHCHD4, CMTM6, COQ10B, CREBRF, CRLF3, CSTF3, DCTPP1, DHX15, DHX36, DPY19L3, DVL1, DYRK2, E2F5, EEF1B2, ELAC1, EMB, ESYT2, EXOC5, FEM1B, GALNT3, GFPT1, GLOD4, GOLGA8B, GPN1, GRSF1, GZMB, H2BC5, H3-3B, HAUS3, HDDC2, HDDC3, HIPK3, HNRNPA1, HSP90AA1, ID2, IL6ST, KBTBD7, KDSR, KIF2A, KLHL15, LDHA, MBIP, MED19, METTL4, MNAT1, NDFIP1, NDFIP2, NT5DC1, NUFIP2, NXPE3, PAG1, PAPOLG, PDIK1L, PEX2, PHC3, PLAG1, PLCXD2, PLEKHA1, PNISR, POLR2L, PRIM2, PRPSAP2, PSMA3, PTGES3, PTMA, PTPN11, PTRH2, RAB10, RAB11A, RAN, RAP1A, RAP1B, RBAK, RBBP9, RBM12, RBMS1, RDH11, RDX, RELCH, REST, RHOU, RIT1, RNF168, RPL15, RPS7, SAMD8, SAR1A, SBDS, SCML1, SDAD1, SERINC1, SETD3, SFT2D3, SH3GLB1, SINHCAF, SKP2, SLC25A6, SLC38A1, SOCS2, SOD1, SPOPL, SRSF10, STARD7, STXBP3, TBC1D12, TCP1, TENT4B, TIGD1, TLK2, TMCO1, TOGARAM1, TRA2B, TRIB2, TRIM4, TUSC2, TXNL1, TYW3, UBE2W, UCK1, UMPS, UTP18, VIRMA, VMA12, VPS13C, VPS35, WTAP, YWHAZ, ZBTB14, ZFP28, ZNF100, ZNF124, ZNF134, ZNF473, ZNF507, ZNF514, ZNF595, ZNF776, ZNHIT3

Column: 12967_2024_5407_MOESM1_ESM.xlsx-S10-Unnamed_19
Genes (433): AAK1, ABHD2, ABL2, ACACA, ACO1, ACP5, ADARB1, ADAT1, ADCY9, ADD1, AFAP1, AGO4, AHDC1, AKT2, ALDH5A1, ALDOA, ANGEL1, ANK1, ANO9, AOPEP, AP2A2, AP5B1, APOL1, ARFGAP1, ARHGAP26, ARHGAP35, ARK2C, ARL8A, ARRB1, ASXL1, ATXN1L, BCL11A, BCL2L1, BCL2L11, BCORL1, BTBD9, C16orf54, C1RL, C2CD2, C3orf62, C6orf89, CACNA1E, CAMK1D, CAMK2G, CAMKK1, CARD11, CARHSP1, CBFA2T2, CBX6, CCDC136, CCL5, CCND2, CCS, CD93, CDC14B, CDHR3, CDK16, CES2, CHMP4B, CHST12, CISH, CLIP2, CLK3, CLPB, CLSTN1, CMIP, CNNM4, CORO2A, COTL1, CRTC1, CRTC3, CSNK1E, CTDNEP1, CTNND1, CTNS, CYTH2, DAGLB, DCAF11, DCAF7, DCP1A, DCUN1D3, DDX51, DHRS3, DHTKD1, DISC1, DNASE2, DNMT3A, DOP1B, DOT1L, DPP9, DSTYK, DTX4, E2F2, ECE1, EEF2, EIF4G1, ELOA, ELP3, ERC1, ERMAP, EVI5, FAHD1, FAM131A, FAM168A, FAM168B, FAM78A, FAXDC2, FBRS, FBXL18, FBXO41, FCAR, FDFT1, FEM1A, FMNL3, FOXO3, FRMD8, GAB2, GABRR2, GALNT2, GALNT6, GANAB, GGA3, GID4, GLG1, GLUL, GMEB1, GMPR, GNAS, GNB2, GNL3L, GOLGA2, GPR107, GRAMD1B, GRAP2, GRK3, GSR, GTF3C1, HEMK1, HERC3, HINFP, HIP1, HIVEP3, HLCS, HM13, HMGA1, HPSE, IBA57, IDH2, IFFO2, IKZF3, IL11RA, IL6R, ILRUN, INKA2, INO80, IRAK3, ITPKB, ITPR2, IVD, JRK, KANSL3, KAT6A, KCNK6, KDELR1, KDM1B, KDM2B, KDM4B, KIAA0513, KIAA0930, KIF1B, KIF1C, KLF13, KLHL36, KLHL6, KMT2A, KPNA6, KREMEN1, LARP1, LARP4B, LASP1, LATS1, LEMD2, LETM1, LIMD1, LRP10, LRPAP1, LRRC28, LSS, LY9, MAML2, MAN2A2, MAN2B2, MANBA, MAP3K9, MAPK8IP3, MAPKAPK3, MAVS, MBNL3, MED14, MED22, MED26, MEF2D, MEGF6, MESD, MGAM2, MGAT5, MGRN1, MICAL2, MICALL1, MIDN, MINDY1, MKI67, MKRN1, MLEC, MOB3C, MRNIP, MTCL2, MTF1, MTHFR, MTMR3, MXD1, NAA60, NAGK, NBPF1, NBPF12, NBPF14, NBPF9, NCAM1, NEK9, NEURL1, NF2, NFAM1, NFATC2IP, NFE2L1, NFX1, NHS, NIBAN1, NID1, NOL9, NR6A1, NSD2, NUDT16, NUDT3, NUP85, NUTF2, OGFOD3, OPA3, ORAI2, OSBP, P2RY2, PAQR7, PARD3, PARP6, PAX5, PBX1, PBX2, PCCB, PCNX2, PDLIM5, PEAK1, PEX26, PFKFB4, PGPEP1, PGS1, PHAF1, PHC2, PHLPP1, PIGO, PLAGL2, PLCB3, PLCH2, PLEKHG3, PLEKHM1, PLEKHM2, PLEKHM3, PLEKHO1, PNPO, POLR2A, POLR2E, POLR3H, POM121, POM121C, POU2F1, PPARD, PPFIA1, PRDM11, PREB, PRKCA, PRR11, PSMD3, PTBP1, QTGAL, RAB11FIP4, RAB3D, RABGAP1L, RAPGEF2, RASSF3, RBCK1, RBMS2, RBSN, RELT, RGP1, RILPL1, RNF11, RNF126, RNF157, RNF185, RNF187, RNF19B, RNF216, RPL28, RPTOR, RPUSD1, RTL10, RUNX3, RXRA, SAMHD1, SEC23IP, SEC24C, SEC24D, SEPTIN6, SERINC3, SFXN5, SH3BP2, SH3PXD2A, SHC1, SIGLEC9, SIK2, SIL1, SLC16A3, SLC1A5, SLC25A37, SLC25A42, SLC25A45, SLC43A2, SLC45A4, SLC46A1, SLC48A1, SLC6A6, SLC7A5, SLC8B1, SMCR8, SMG1, SMG7, SNAP29, SNIP1, SNPH, SNX20, SNX22, SNX29, SNX8, SP1, SP110, SPI1, SPN, SPNS3, SPTY2D1, SRF, SSH1, SSH2, STAT6, STX3, SUFU, SUGP2, SYK, SYNGAP1, SZRD1, SZT2, TBC1D24, TBKBP1, TBL3, TDRKH, TEX261, TFRC, TGIF2, TGOLN2, TIGAR, TIPE1, TLNRD1, TMCC1, TMCC3, TMCO6, TMEM121B, TMEM154, TMEM222, TMOD3, TNFAIP1, TOM1L2, TOP3A, TP53I11, TPCN1, TPM3, TPM4, TRIM56, TRIM65, TSC1, TTC9, TTLL12, TTLL3, UBAC2, UBN2, UBXN7, USP20, VASH1, VAV2, VHL, VPS53, WDR26, WDR33, WDR37, WIPF2, WIZ, WWOX, XRRA1, YY1, ZBTB20, ZBTB7A, ZDHHC3, ZER1, ZFYVE28, ZMYND8, ZNF106, ZNF346, ZNF445, ZNF500, ZNF516, ZNF592, ZNF629, ZNF70, ZNF707, ZNF710, ZNF862, ZNF865

Column: 12967_2024_5407_MOESM1_ESM.xlsx-S10-Unnamed_28
Genes (458): AAK1, AAMP, ABCC1, ABCC5, ABI2, ABTB3, ACRBP, ACTR3B, ACVR1B, ADAM17, ADAM19, ADCY9, ADGRL1, AFG2A, AGAP1, AGFG2, AHCYL2, AKT1, ALAD, ALDH5A1, AMOT, ANGEL1, ANKFY1, ANKRD33B, ANKRD52, ANKS6, ANXA5, ANXA6, APOL1, APOL2, ARAP1, ARHGAP6, ARHGDIA, ARIH1, ARL8A, ARMC7, ARMH3, ARPIN, ARRB2, ARSB, ASB6, ATP8B2, ATXN1, B4GALT1, BAHD1, BCAS3, BCL11B, BCL2L1, BCL2L11, BCL2L13, BCL2L2, BHLHE40, BIN2, BLTP3A, BORCS8, BRD4, BRPF3, BSDC1, BTBD3, BTBD9, BTRC, C2CD2, CACNA1E, CARD11, CASTOR2, CBFA2T2, CBFA2T3, CBL, CBX6, CCDC149, CCDC97, CD44, CD6, CELF2, CEP41, CIC, CLCN4, CLCN7, CLIC5, CLMN, CLSTN1, CLU, CMKLR1, CNDP2, CNNM4, CNTROB, COL4A4, COPS7B, CROCC, CRY2, CSNK1G1, CSNK2A1, CSRNP1, CTCF, CTDSP2, CTNS, CTSA, CUX1, CXCR5, DAG1, DAPK2, DCAF7, DCUN1D1, DDI2, DDX11, DELE1, DESI1, DGKG, DHX33, DISC1, DNAJB12, DNAJB2, DNM3, DOCK3, DPF2, DPYD, DTNB, DVL3, DYRK3, DYSF, E2F2, EBF1, EEF2K, EFTUD2, EHD4, EHMT2, EIF4E3, EIF4EBP2, ELK1, ELK4, ELMO2, EML2, ENTPD5, EPG5, EPN2, ERC1, ETS1, FADS1, FAF2, FAM120C, FAM13A, FAM168A, FAM193A, FAM53B, FAM53C, FANCA, FBXL18, FBXL20, FBXO21, FBXO41, FGD3, FGFR1, FHIT, FTSJ3, G6PC3, GAB1, GAB3, GDAP2, GDE1, GID4, GLG1, GMEB1, GOSR2, GPD2, GPI, GRAP2, GRIPAP1, GRWD1, GTF3C4, GYS1, H6PD, HDAC3, HELZ, HIC2, HIF1AN, HIP1, HIPK2, HIVEP3, HMGXB4, HNRNPA2B1, HNRNPUL2, HOOK3, HPS4, IGF1R, INAFM2, ING5, INO80D, INPP5K, IRGQ, ITGA5, ITGAX, ITPK1, ITPRIP, ITSN1, KAT6A, KDELR1, KDM5C, KIAA0319, KIAA0319L, KIAA0513, KIAA1328, KIAA1958, KLF1, KLF2, KLHL6, KMT2A, LARP1, LASP1, LMNB2, LPIN2, LPP, LRP10, LRRC28, LUC7L, LUZP1, LZTS2, MACF1, MAFK, MAGI3, MAML3, MAP1A, MAPK1, MAPK8IP3, MARK2, MAU2, MAVS, MBD5, MED14, MEGF6, MEST, MGA, MGLL, MICAL2, MIEF1, MLXIP, MSI2, MTCL2, MTMR8, MTR, MYL9, MYO1C, MYO1D, MYO9A, NAT10, NAV1, NDE1, NDEL1, NEURL4, NF2, NFAM1, NFATC2, NFIC, NFIX, NFYC, NHS, NINJ1, NKIRAS2, NONO, NR2C2, NR6A1, NRGN, NSUN2, NUP98, NXF1, OPRL1, ORAI2, OTULIN, OXSR1, P2RY2, PADI2, PARP16, PAX5, PCBD2, PCGF3, PCNX1, PDE1B, PDIA3, PDK2, PDK3, PDLIM2, PDXDC1, PDXK, PFAS, PFKFB4, PFKL, PHF21A, PHF8, PHLPP1, PIAS4, PIK3CG, PIK3R5, PIP4K2C, PIP5K1C, PKD1, PKM, PLEC, PLEKHG3, PLEKHM3, PLXDC2, PLXNA2, PLXNA4, PML, POFUT1, PPARA, PPARGC1B, PPCDC, PPP1R12B, PPP1R9B, PPP2R5B, PRKACA, PRKCA, PRKCB, PRKCSH, PRR14L, PRRC2A, PSMF1, PTBP1, PTPN9, PTPRM, PVR, QTGAL, RAB11FIP1, RAD54L2, RALGAPB, RANBP10, RARG, RBM19, RBM23, RBM47, RCOR1, RELA, RGP1, RHOBTB2, RNF185, RNF19B, RNF24, RNF5, RTL10, RUNX3, SAMD12, SAMD4B, SARM1, SBK1, SCMH1, SDK2, SEC14L1, SEC23IP, SEC63, SETD1B, SETD7, SF3B3, SGPL1, SH2B3, SH3BP5, SH3PXD2A, SIRPA, SLC23A2, SLC27A4, SLC2A1, SLC35F6, SLC38A7, SLC39A3, SLC6A6, SLCO3A1, SMG9, SMIM24, SMYD5, SND1, SNPH, SNRPA, SNX27, SNX30, SP1, SPATS2, SPRY3, SPRYD3, SRGAP3, SRPRA, SSH2, ST3GAL3, STAT5B, STAU1, STK11, STK35, STRADA, SUFU, SYNGAP1, SYNRG, TAGLN2, TAL1, TANGO6, TBC1D13, TCEANC2, TCHP, TGFB1, TIRAP, TLE3, TLN1, TMEM127, TMEM43, TMTC2, TNFAIP3, TNFRSF8, TNFSF14, TNK2, TNS1, TOM1L2, TOMM34, TPM3, TRAPPC10, TRDMT1, TRIM68, TRPC4AP, TSPAN14, TSPAN18, TTF2, TTYH3, TUFT1, UBE2F, UBE2G1, UBE2O, UBE4A, UBQLN4, URB1, USB1, UVRAG, VAMP2, VAPB, VASH1, VASP, VDR, VGLL4, VPS18, VPS39, VTI1A, WASHC2A, WDR59, WDR91, XPO7, ZBTB20, ZBTB7A, ZCCHC14, ZDHHC3, ZDHHC8, ZFP41, ZHX2, ZHX3, ZMIZ1, ZMIZ2, ZNF343, ZNF395, ZNF398, ZNF609, ZNF629, ZNF787, ZSWIM1, ZYX, ZZEF1

Column: 12967_2024_5407_MOESM1_ESM.xlsx-S10-Unnamed_36
Genes (258): ABCC3, ABHD2, ACSL1, ACVR2B, AGO2, AKT1, ALDH9A1, AMER1, ANKRD13A, ANKRD44, ANKRD6, ANO6, APTX, ARHGAP19, ARHGEF40, ASB6, ASRGL1, ASXL2, ATG2A, ATG7, ATP10D, ATP8B4, ATXN7, BCL2L11, BCOR, BCORL1, BICRAL, BLCAP, BLTP3A, BRD3, C1orf198, CACNA1I, CBL, CCDC174, CCNY, CDK14, CEMIP2, CENPP, CEP43, CERS5, CHD7, CHST12, CKAP4, CKLF, CLN6, CLSTN1, CNTNAP3, COPS7A, CPEB4, CREB5, CTCF, CTNNBIP1, CUX1, DDX54, DENND1A, DHCR24, DIAPH1, DICER1, DLG5, DNMT3A, DST, DSTYK, DTD1, DUSP16, DUSP18, DYRK1A, EAF1, EHBP1L1, ELMO1, ELOA, ELOVL5, EMC1, ENTPD7, ERMP1, FAAP20, FADS1, FBXO31, FBXW2, FKBP15, FNBP1, FNDC3B, FOS, FRMD4B, FTO, GAB2, GABPB2, GAPVD1, GATAD1, GM2A, GMEB1, GNRH1, GRK3, HERC2, HSPBAP1, ICAM3, IGF1R, IL15, IL1R1, IL1RAP, IL6R, IQGAP1, IRAK1, ITGB3, KBTBD11, KCTD15, KDM1B, KIAA1671, KIAA1958, KIDINS220, KIF1B, KMT2A, KPNA6, LARS1, LMNB2, LMTK2, LOXL2, LRIG2, LRP8, LRRFIP1, LRRFIP2, LSM14B, MACF1, MAN2A2, MAP3K1, MAPK1, MCM3, MDM4, MED14, MED22, MPZL1, MSN, MSRB3, MTMR12, MTMR4, MTSS1, MYLK, MYO9B, NCOA3, NDE1, NEK9, NFAT5, NFKBIZ, NFYA, NID1, NIN, NOD2, NOL9, NR6A1, NSD2, NSD3, NUDT3, NUDT5, OSBPL10, PAFAH1B1, PARN, PARP16, PHC2, PHF12, PHF19, PHTF1, PIK3R4, PIP4K2B, PITPNC1, PKP4, PLAGL2, PLEKHG2, PLEKHO1, PLOD1, PLXNB2, POFUT4, POLA2, POLM, POU2F1, PPP1R26, PPP2R2D, PPP2R3B, PTP4A3, PTPRE, RABGAP1, RANBP3, RAP1GAP2, RBL2, RCC2, RFFL, RFLNB, RFWD3, RNASEL, ROPN1L, RPRD1B, RUNX1, SAMD4A, SCARF1, SEC23B, SEC24D, SEMA4D, SERAC1, SETD4, SH2B3, SH3RF3, SH3TC2, SLC1A4, SLC24A1, SLC24A4, SLC25A11, SLC39A9, SLC75A1, SLCO3A1, SMARCA2, SMARCB1, SNX33, SOAT1, SPAG9, SPTBN1, SRD5A1, SRGAP3, STK3, SYNJ2, TAOK1, TBL1X, TCF7, TCHP, TDP1, TENT4A, THBD, THOP1, TMEM106A, TMEM164, TMLHE, TMTC2, TNFSF13, TOP1, TOR1B, TRAF3IP3, TRERF1, TRIM44, TTF2, TTYH2, TUBGCP3, UBASH3B, UPP1, USP34, UVRAG, VANGL1, VPS53, WNK1, WWC3, YY1, ZBTB20, ZC3HAV1, ZEB2, ZFHX3, ZFP36L1, ZFYVE28, ZNF200, ZNF641, ZNF652, ZSWIM3, ZXDC
